Gene lists read by software from the paper's tables and supplementary files (Rummagene). Names were converted to human gene symbols, whatever the organism studied; row order is not kept.

Genes (13): BATF3, BCL11B, ETS1, FOXO1, HNF1A, ID3, IRF4, JUN, NFAT5, NR4A1, PRDM1, RUNX3, TOX
Column: fimmu-15-1412731.nxml-Table_2-Protein

Paper: PMC11466849
